Source: Rummagene, which extracts columns of genes from supplementary tables. Genes are given as human symbols even where the study used another organism, and not in the table's order.

Genes (310): BLK, LIMK2, RSAD2, LANCL1, IFI6, CRK, ALPL, NFE2L2, CXCR2, LTA4H, LILRB2, PIK3CA, DTX3L, GBP1, NFKB2, SLC11A1, IL10RB, TCL1A, EGLN1, GAB2, APOL6, LITAF, DYSF, LCP1, SIRPA, CD36, IL1RN, CTSA, CD163, FOXP3, CCNC, CCR2, IL17RA, OAS2, FURIN, RAB5C, ANPEP, SIGLEC5, PECAM1, ITGAM, IFNGR2, IL1R2, GSTM4, DDOST, RUNX3, CD38, ITPR3, C5AR1, SERPINA1, PELI1, TRIM25, VEGFA, CD2, FCAR, CD69, GBP5, CD59, TCIRG1, CASP8, UBE2L6, TOLLIP, LTB, TLR8, PARP9, TLR5, CD274, TIMP2, SH2D1A, OASL, PLCG1, HSP90B1, STAT5B, NCF2, ACSL1, SSR1, AHR, PLCG2, CD14, IFNAR1, IRF1, TLR2, IL3RA, EPHX2, STAT5A, WAS, ALOX12, CSF1, BCL2L1, TRIM21, HCK, CCR4, IL2RG, PSMB9, CASP5, BCL6, P2RX7, EOMES, GK, IL16, NEU1, TAP1, DERL1, LAMP3, PSTPIP1, RNF135, CSF2RB, JAK3, GSK3B, IL5RA, KLRB1, KLRK1, FOXO1, LTF, ATG7, MS4A1, ACOX1, PYCARD, STAT1, ATF6, NEO1, RAF1, GZMA, RAB7A, LYN, MT2A, PRKCD, ULK2, IL13RA1, CD68, HLA-B, CTSS, SELL, IFI44, LAMP2, TNFSF13B, GBA1, IL33R, CD3D, HLA-A, ACSL4, MGAM, MS4A2, SOCS3, IFITM1, CASP4, IL1B, FCGR2A, FBXO6, IFIT3, IFI35, KLRC1, SORT1, FASLG, CEACAM3, STAT2, HERC5, SPI1, CEBPB, IL23R, ICOSLG, IL4R, RNF114, TNFRSF1A, NOD2, GBP2, ALPK1, CARD16, CD28, OAS3, RAC2, TRIM22, C3AR1, CCRL2, LILRA6, HLA-DPB1, TCN2, CXCR1, ENTPD1, IFITM3, GLA, CCR7, ITLN1, IKBKG, NPC2, LAT2, LGALS3, TNFSF10, GZMB, HLA-E, RHOG, S100A12, IRF7, CXCR5, DDIT3, LILRA5, GBP4, CALM1, TLR1, IFNAR2, NAMPT, CASP3, PSMB10, XBP1, CTSZ, MAPK14, IFI27, PSEN1, TIFA, JUNB, CSF3R, TNFRSF17, CD79B, ALOX5, CD79A, GCA, IRAK3, IL18BP, STAT3, CCR3, GADD45B, TPP1, PAK1, HK3, CARD11, FPR1, PRCP, CD244, MS4A4A, FCRL2, NLRC4, CR1, TLR6, CXCL8, ADGRG3, ZAP70, BCL2, ADGRE5, HLA-DOB, MVP, NCF1, OSM, RBCK1, BPI, AIM2, PELI2, PTPN6, F5, ATP6V0D1, IFIT2, CASP10, BCL3, CFLAR, GNS, CAP1, TXN, ARRB2, SLC2A3, NCF4, IL18R1, ITGB2, CHUK, ERN1, LRRK2, DNAJA2, ALOX5AP, FPR2, TIGIT, HDC, LCN2, IFI16, MAP3K8, PXN, PSAP, MARCKS, TLR4, PLEK, HLA-C, CSF2RA, LAMP1, TNFRSF9, RB1CC1, TMEM140, TAP2, AIF1, GLB1, RAB31, CXCL16, CCR1, FAS, APBB1IP, PFKFB3, DDAH2, LRG1, PTK2B, SOD2, IFIH1, RIPK3, VAMP3, ZBP1, IL12RB2, MAP3K7, LILRA3, MME, IL2RA, ITGAX, IL6R, IL18RAP, MCL1, ALOX15, IFITM2
Column: Table_1.xlsx-Sup_Table_1_Cured_DEGs-Week_2_vs_Baseline

Genes (79): SORT1, TGFB1, C3AR1, CCR2, LGALS3, F5, BCL2, IL7R, TRAF6, IL10RB, ITK, LCK, RNF31, HLX, MLKL, IKBKE, RAC2, GBA1, DYSF, MAP2K4, BCR, CUL1, PDHB, CEACAM3, DNAJC10, TYK2, HPGD, EIF2AK2, CSF3R, MYD88, LANCL1, NLRP1, HLA-DPA1, DDAH2, MAP3K1, ATG12, HSP90AA1, RIPK1, RBPJ, LCP2, HCK, CARD16, P2RX7, RASGRP4, TIFA, UBE2L6, FCGRT, NFKB1, PRKCA, MAP2K7, ENTPD1, LAT2, IKBKB, STAT2, RHOG, GUCY1B1, TYROBP, CTSZ, TAP2, CBFB, IRF4, EVL, PIK3CG, STRAP, STING1, MAP1LC3A, ATP6V1B2, ATG13, ATP6AP2, RPS6KA3, PIK3CD, CAP1, EIF2AK3, SPIB, TLR7, TNFRSF10B, ZBP1, MAPK1, MAP3K8
Column: Table_2.xlsx-Sup_Table_2_Failure_DEGs-Month_2_vs_Baseline

Genes (19): IL1R2, PIK3CB, MLKL, ITK, RNF31, LILRB2, GUCY1B1, IL2RA, SOD1, PLCG1, MYD88, CUL1, NKG7, P2RX7, ATG13, MAP3K7, PIK3CG, IL10RA, TYK2
Column: Table_3.xlsx-Sup_Table_3_Recurrent_DEGs-Month_2_vs_Baseline

Genes (123): HLA-DQB1, FCRL4, CCR8, CCL15, CCR10, IL12B, CCL14, ACKR3, PLIN4, IL20RA, IL36A, CCL24, IL1RAPL1, IL9, PDCD1LG2, CCL21, CCL18, CCL27, TNFSF9, CCL11, C2, IL1A, CCL26, CRP, IL4, NFATC4, IFNLR1, CCL1, CCL13, NOS2, CD70, NOX1, CX3CL1, IL22RA2, CCL22, ACKR4, TGFB3, IL5, CCL7, CXCL11, CCL23, ITGAE, IL36G, TMPRSS2, IL6, HAMP, SELE, AGT, IL24, LTC4S, IL26, IL17RB, IFNW1, TNFSF18, IL15RA, IL17F, IL34, IL21, IL17RC, TRIM6, IL10, IL11RA, IL17B, XCR1, LAMP3, MRC1, PLG, C3, CD80, TLR3, IL3, IL27, CD276, IL17D, IL17A, IFNB1, EIF5B, IL1RAPL2, PDCD1, CYP2E1, CCL19, CCL2, IFNL1, CXCL6, PLAU, IL11, IL20, GUCY1A1, CCR9, IFNK, IL17RE, C5, PLAT, CXCL13, CSF3, CCR6, CXCL14, ACE, BDKRB1, IL37, IL12A, CXCL9, PIK3R3, VWF, IL25, VCAM1, CCL8, CXCL12, TGFB2, IL33, PIK3R6, ELANE, IL31, IFNG, CCL25, IL13RA2, CSF2, CXCL3, IL31RA, IL22, IL13, IL2, MARCO
Column: Table_4.xlsx-Sup_Table_4_MasigPro_clusters-Cluster_1

Genes (27): IL36RN, IL9R, IL17RD, CTSG, CD19, IL19, LIF, IL22RA1, MKNK1, IRF3, RGMA, IL20RB, CXCL17, EBI3, CD1E, CCL16, IFNL4, TNFRSF18, IL17C, IL36B, CD209, BDKRB2, ACKR2, IL36R, CCL20, HSD11B1, IL38
Column: Table_4.xlsx-Sup_Table_4_MasigPro_clusters-Cluster_2

Genes (218): PTPRC, IFIT2, PIK3CD, PRCP, LCK, FPR1, IFIH1, BCL2L1, ETS1, PPIA, TLR6, JAK1, LRRK2, CD59, IFNGR2, CASP1, SORT1, IFIT1, TIMP2, CD36, CCR2, DDX5, FYN, LAMP1, TLN1, ADAR, PRKCD, MARCKS, ALOX5AP, EVL, ATG3, HLX, HLA-DPA1, IRAK4, ATG13, GBA1, WAS, DTX3L, TAB2, TYROBP, ZAP70, RPS6KA3, HLA-DQA1, HSP90AB1, GADD45B, MME, MAPKAPK2, SOD2, MAP3K7, CAP1, FCGR2A, GNS, LEF1, MAP3K8, CCR1, HLA-B, CBFB, RAC2, ZBP1, CSF3R, RAB5C, CEBPB, LGALS3, IL6ST, FCGRT, DDOST, TNFSF13B, GNLY, ICAM3, BST2, KLRB1, TRAM1, FGR, HLA-DRA, TPP1, SAMHD1, TXN, UBE2L6, BCL6, MAP2K4, VSIR, CGAS, TAP2, XBP1, RHOG, RSAD2, IL1RAP, GK, HLA-DMA, CTSZ, NLRC5, CD274, APBB1IP, TGFBR2, ATM, RBPJ, KLRK1, CD79A, STING1, OAS2, GBP2, CD84, NLRP1, ACOX1, REL, AP1S2, SIRPA, JUNB, CBLB, FAS, IL18RAP, MAP3K1, CBL, IL1B, ATF4, IFIT3, CREBBP, LTA4H, TLR8, CD28, HSP90AA1, MAPK1, CD86, YWHAQ, IL32, NPC2, DYSF, TANK, OAS1, MS4A7, MAP2K2, CD27, ATF2, PIK3CG, RIGI, NLRC4, JAK2, STAT1, HSP90B1, GZMA, GBP1, IL17RA, TLR2, IFITM2, AIM2, TAP1, IL6R, LAT2, IFI44, TBXAS1, GBP5, CD44, TXNIP, GCA, ITGAL, CASP4, FPR2, RACK1, UBA52, MAP3K5, ACSL4, TMEM140, HCST, IFITM1, ATP6V1B2, ATP6V0D1, ITGB2, TNFSF10, EIF3F, RAB31, RAB7A, LIMK2, SYK, TGFB1, HCK, AP1G1, MS4A1, IRF1, IL4R, ADGRE5, MDFIC, MAP3K3, LILRA5, MIF, PLEKHA1, STAT5A, TLR4, IL10RA, SP100, CD14, ENTPD1, CCL5, ATP6AP2, RASGRP1, STAT5B, AIF1, STAT6, RPS6KA1, LCP2, AKT2, CFLAR, PTPN4, PIK3R5, SLC2A3, IL7R, STRAP, C1QBP, MGAM, CD81, CXCR1, GZMH, LAT, RB1CC1, ALPL, CD3D, CXCR4, TRIM33, PARP9
Column: Table_4.xlsx-Sup_Table_4_MasigPro_clusters-Cluster_3

Genes (51): HERC5, IRAK1, ADGRG3, NCF1, ACSL1, IL13RA1, IL7, MYC, IL1RN, PXN, SSR1, NFATC2, MAF, DERL1, PTGS2, PIK3CA, LRG1, PTK2B, NOD2, CXCR3, CYSTM1, LILRA6, DIABLO, MAVS, APOL6, LTB, GPX7, RIPK3, CD22, PAK1, UBE2N, NEU1, CD68, SIGIRR, KLRD1, TRAT1, VAMP3, LITAF, STT3B, MCL1, PYCARD, RNF114, CHUK, HK3, CRK, CASP10, ATG4A, TRIM56, ATF6, PSMB10, CASP8
Column: Table_4.xlsx-Sup_Table_4_MasigPro_clusters-Cluster_4

Genes (197): GAB2, PIK3C3, EGLN1, IRF4, MS4A2, CARD11, IFI27, APP, RIPK1, CDH1, APEX1, XAF1, MX1, SH2D1A, NTNG2, JUN, ITK, NRAS, MSRA, C3AR1, ATG10, HDC, IL2RB, VEGFA, CXCL8, CD6, PNOC, MAP2K7, TRAF2, IL27RA, CD2, PFKFB3, PLAUR, NFKB1, SEM1, IRF7, FOXP3, IKBKB, CASP5, TCL1A, THBS1, ICOS, CSF1, ULK2, WIPI1, MLKL, RNF135, PTGER4, NEO1, GSTM4, GZMB, NOTCH1, TAB1, CCR3, SOCS1, MAFB, SELENOS, BECN1, FASLG, DHX58, TLR9, TBK1, NCR3, KLRC1, ALPK1, TRAF6, EPHX2, CD79B, LAG3, CCR7, MTOR, CTSL, IL23A, MAPK13, IGFBP7, CCNC, THOP1, SOCS3, LILRA3, KIR2DL1, PRF1, DDAH2, RELA, TCN2, IL23R, BCR, BCL2, PTGER2, BCL3, CCL17, ULK1, IL10RB, EIF2AK2, PRKCA, IDO1, OS9, VRK3, LANCL1, SUGT1, BLK, ITLN1, PARP1, ITGAM, ITGB7, RASGRP4, IKBKE, CTSW, ISG15, IFI35, IL18R1, MYD88, NFATC1, PLCG1, GLB1, TYK2, HLA-DMB, HMGB1, CXCR5, AP1M1, RELB, TIGIT, CD8A, PELI2, MEFV, LTBR, MS4A4A, IL5RA, ADORA2A, IL18BP, TRIM5, FOXO1, DDIT3, DEFA4, CUL1, ACVR1, IL33R, STAT2, TXK, SMAD5, TNFRSF25, SCARB2, SLC11A1, SIGLEC5, HLA-DOB, CTLA4, ACSL3, TNFSF4, EIF2AK3, NLRP3, SOD1, TNFRSF9, CD163, BPI, PRDM1, P2RX7, IL15, ANPEP, CD69, GATA3, NGLY1, ICOSLG, RUNX3, OSM, CXCL5, SMAD4, BNIP3, NFAT5, MAPK9, IL1R1, BATF, TNFRSF17, PDHB, CXCL16, KRAS, IL2RA, FBXO6, ITPR3, LTF, MAPK8, CSF1R, IL3RA, TRAF3, AKT1, CD38, ATG12, RPS6KB1, PIK3R4, TNFRSF4, AHR, IRAK3, EOMES, IL12RB2, ALOX15, NCR1, CD244, RIPK2, CARD16
Column: Table_4.xlsx-Sup_Table_4_MasigPro_clusters-Cluster_5

Genes (129): SELL, ATG7, CD40, CD247, IL16, NFATC3, CXCL10, CR1, NFE2L2, PSTPIP1, IL21R, PTPN6, STAT4, CSF2RA, PLCG2, MAP1LC3A, PRKCQ, IFI6, HPGD, JAML, FCRL2, TCIRG1, LDHB, TOLLIP, IL12RB1, SP1, OASL, IFI16, S100A12, SMAD3, CD40LG, NCF4, LCN2, CCRL2, TLR7, PLEK, FCAR, TRIM22, NFKB2, PIK3CB, HMOX1, LYN, CTSA, RNF31, CXCL1, C5AR1, F5, IL18, CDK4, PECAM1, HAVCR2, GBP4, PSAP, HLA-DPB1, PANX1, ITGAX, RAF1, GLA, PSMB8, DNAJA2, IKBKG, IL1R2, RBCK1, ARRB2, LILRB2, HLA-A, CD4, IFITM3, CCR4, CXCL2, PRKCSH, CD3G, IRF9, CX3CR1, TLR5, LCP1, CD8B, NKG7, CCL28, OAS3, NCF2, SPI1, FURIN, KPNB1, CCR5, LAMP2, GSK3B, MAP2K3, NDUFS8, MT2A, STAT3, ALOX12, KIR2DL3, GUCY1B1, MAPK14, MVP, TLR1, TCF7, APOBEC3G, CSF2RB, TBX21, PSEN1, TNF, ALOX5, CASP3, TIFA, TNFRSF1A, FOS, CXCR6, SPIB, JAK3, PSMB9, CXCR2, CPA3, HLA-E, CD3E, AKT3, PELI1, IL2RG, TRIM25, CTSS, ERN1, HLA-C, NT5E, CALM1, CEACAM3, KDM6B, TNFRSF10B, TRIM21
Column: Table_4.xlsx-Sup_Table_4_MasigPro_clusters-Cluster_6

Genes (6): GBP5, TCL1A, CTSW, IFIT1, GBP1, CASP5
Column: Table_5.xlsx-Sup_Table_5_Slow_Fast_response-Baseline_Slow_vs_fast

Genes (489): UBE2N, LITAF, YWHAQ, HLA-A, IL18R1, RAB31, CXCR5, CTSW, TNFRSF17, PYCARD, P2RX7, SMAD4, TLR4, THBS1, NEO1, SIGIRR, ADGRE5, F5, VRK3, LCN2, CD40LG, MGAM, CD22, CGAS, ETS1, SYK, CD36, TCIRG1, CXCL2, CCL5, NAMPT, STAT2, HLA-DPA1, JAK2, JUNB, PTK2B, HLA-DPB1, ACSL3, RNF135, SPI1, CSF2RA, HMGB1, BCL2L1, HDC, LILRA3, TCN2, NFKB1, CCNC, NLRC4, BNIP3, RIPK2, C1QBP, APEX1, TNFRSF10B, KIR2DL3, HCST, PLAUR, PSAP, NOD2, HPGD, IL6ST, EOMES, CD38, OAS3, MEFV, BLK, CD163, IFITM2, TRAF3, RIPK1, MAP2K7, RIPK3, AKT1, TBXAS1, NCR3, GSK3B, TANK, ITLN1, ATF4, NLRP3, LANCL1, GBP4, CTSL, DERL1, PANX1, DHX58, ADGRG3, SLC2A3, TRAM1, TRIM5, TRIM22, IL13RA1, IFI6, S100A12, CEBPB, RASGRP1, HLA-C, NEU1, IRF4, BATF, CD3E, SLC11A1, PNOC, IRAK3, GBA1, NFE2L2, CCRL2, TXN, CAP1, ULK2, LAMP3, ATG12, PRCP, NLRP1, NCF4, OAS1, IL1R2, ALOX12, RELA, SPIB, PSMB10, PARP9, NCR1, GZMH, MCL1, PSMB8, SIGLEC5, PECAM1, SCARB2, MARCKS, IL17RA, CCL28, MAPKAPK2, PRDM1, KRAS, IL1RN, ANPEP, LAMP2, PTGER4, LAT2, UBE2L6, TGFBR2, CR1, VAMP3, ZAP70, HLA-DOB, TIFA, ITGB7, HMOX1, CD44, STING1, PDHB, KIR2DL1, VSIR, NFKB2, JAML, CCR3, ATM, NCF2, RNF114, FGR, MAP3K8, AP1S2, AIM2, BECN1, GZMA, CD79B, GAB2, RPS6KB1, IRF9, NOTCH1, DIABLO, MAPK1, SOCS1, ALPK1, IDO1, HLX, TOLLIP, IL1B, PIK3CB, JAK1, KLRK1, PLEK, BCL3, TNFRSF9, ISG15, DEFA4, ALOX5AP, STAT5A, SELENOS, TNFSF4, CD40, ATF2, IL16, CD68, IL1R1, ITPR3, CXCR6, CRK, KDM6B, LYN, CASP10, CYSTM1, ADORA2A, CTSS, ATF6, IL18, CASP4, ATP6V0D1, CXCR3, HAVCR2, IL21R, CD28, CTSA, ATG4A, CASP3, JAK3, SMAD5, PIK3R5, IL33R, PSMB9, EIF2AK2, LCP1, CEACAM3, CBLB, CD8B, MVP, CD8A, CREBBP, CHUK, TRIM21, LTA4H, IL32, LEF1, FCGR2A, CBL, RAB7A, TXNIP, DNAJC10, ACSL4, CX3CR1, HK3, LILRA5, MAP2K3, MYC, TBX21, PRKCQ, NT5E, EIF3F, GNS, CALM1, IFI16, IL23R, PRKCSH, NCF1, ZBP1, RELB, HLA-DRA, EIF2AK3, RBCK1, FOXO1, ATP6V1B2, NKG7, MLKL, PTGER2, CD84, MAPK8, BCL2, LDHB, TXK, CXCL1, ATG3, PTPN4, CDH1, RUNX3, FPR1, RAF1, ITGAX, LRG1, NDUFS8, TRAT1, HERC5, NTNG2, GK, MAFB, TLR1, PAK1, RB1CC1, CSF1R, CD244, GZMB, RNF31, LTF, MAPK14, PARP1, GLA, CD274, IRF7, C5, PTPRC, IRAK4, APOL6, IL2RG, CSF1, PIK3R4, CXCR2, IL7R, NFATC3, IL18RAP, ALOX5, IKBKG, PFKFB3, IFITM3, LTB, IFNAR2, CCR6, TLR2, GNLY, PRKCD, ATG13, IL7, TYK2, RBPJ, IFITM1, STAT4, DNAJA2, OAS2, TYROBP, MDFIC, IL2RA, CASP1, MS4A1, TNFRSF1A, CD86, CCR7, TLN1, IL18BP, TNFRSF4, APOBEC3G, IRF3, CXCL10, ICAM3, CD3D, BCL6, TAB1, LCP2, GATA3, CARD16, LILRB2, NFATC2, OASL, TAB2, KLRC1, MAVS, NRAS, IRAK1, TNFSF13B, RIGI, KLRD1, LTBR, ICOSLG, STT3B, PELI1, THOP1, CD81, CSF2RB, CD3G, PELI2, CD6, C5AR1, MAP1LC3A, XAF1, IL27RA, CD69, BST2, PPIA, ACSL1, CTLA4, TLR7, PLCG2, MS4A7, CCR5, ITGAM, PIK3C3, IRF1, CD79A, ACVR1, KPNB1, CXCR4, ITGAL, ERN1, PRF1, DDX5, GBP2, RAB5C, CXCL8, LILRA6, MAP3K3, IL10RA, ACKR3, CFLAR, SSR1, IL15, STAT3, SORT1, TRIM25, DDOST, RPS6KA1, PSTPIP1, IFIH1, EGLN1, GPX7, JUN, IGFBP7, RNASEL, REL, PTPN6, TNF, TRIM6, BPI, PXN, MME, ITK, TLR5, SP100, WIPI1, HLA-E, NFAT5, CD247, NPC2, CCR4, IKBKE, AKT3, GCA, TLR9, CD4, UBA52, LCK, HSP90B1, FYN, TRIM56, IFI44, PSEN1, TNFRSF25, OS9, DYSF, GBP5, IFI35, AIF1, ATG7, SERPINA1, TCF7, RASGRP4, MSRA, STAT5B, SAMHD1, SELL, PIK3CA, MAF, AKT2, SOD2, NAE1, IL12RB2, CDK4, FURIN, SP1, STAT6, IL2RB, PTGS2, FOXP3, ALPL, CCL17, MAPK9, ATG10, MT2A, FOS, NFATC1, ARRB2, APP, STAT1, CASP8, HLA-B, LRRK2, GADD45B, FCRL2, MAP3K1, SUGT1, MS4A4A, RACK1
Column: Table_6.xlsx-Sup_Table_6_Failure_Recc_at_M6-Failure_vs_Cure_at_Month_6

Paper: PMC13489619
